Gene lists read by software from the paper's tables and supplementary files (Rummagene). Names were converted to human gene symbols, whatever the organism studied; row order is not kept.

Genes (42): DDX23 SF3A2 LSM10 PPARGC1A PPIL1 MBNL3 SF3B3 PHF5A SNRPD1 TXNL4B SCNM1 RBM28 PRPF4 RBM25 DDX47 SYF2 HNRNPH3 MBNL1 SNRPC SRSF8 TARDBP RNPC3 GEMIN4 HNRNPA1L2 SNRPB GEMIN6 SRSF4 SNRPG CPSF3 ZRANB2 EIF4A3 SYNCRIP FASTK TRA2B CPSF2 PCF11 SNRPF PRPF18 LGALS3 MAGOHB WBP11 MBNL2
Column: pone.0071989.s002.xls-Table_S1-Unnamed_12

Genes (327): CHAC1 GSTP1 DAD1 MOAP1 ADAR BFAR PROK2 PSMD1 GAPDH UNC5B TNFSF10 BNIP3 PMAIP1 GNRH1 BMP7 CD44 ACVR1B APC BID CX3CL1 CARD6 IRS2 PPP1R13L TNFSF9 SULF1 MELK RIPK2 KRT20 STRADB RASGRF2 AARS1 PCSK9 SEMA3A PSEN1 DCUN1D3 PSME3 TGFB2 EDNRA ITGAV NEUROD1 CAT UBQLN1 BECN1 DRAM1 TLR4 HTATIP2 GREM1 PTGS2 TP53BP2 DUSP2 ING3 FOSL1 XAF1 MAGI3 CBL BAD CD70 NGEF PSMA1 GZMA FOXC1 PARK7 VDR MAD2L1 DYRK2 SEMA4D MMP9 ACAA2 PML TPD52L1 BCL2L14 VAV3 IL24 PDE5A BTG1 GPX1 PSMD12 BUB1B SERPINE1 RELA HNF1B MARK4 IFI6 CIDEC SEMA6A IP6K2 TNFRSF9 GHR GHITM BAG2 BIK DELE1 FOXQ1 ACVR1 IER3 RPS6KA1 CLEC5A NCF2 ANXA4 PSME4 TNFRSF10A TNFSF15 ELMO2 DFFA ACP2 ACTN1 IRAK1 POLB GULP1 SHISA5 IL2RA HELLS SOCS2 TRPV1 ANXA5 PAFAH2 PLEKHG2 ITGB3BP ITM2B BCL2L10 SOCS3 TOP2A PSME2 PHLDA2 TNFAIP1 PDCD4 INHBB TLR2 AEN AMIGO2 RXRA PSMB5 IHH NHERF1 TUBB DSG3 SPHK1 SENP1 PRKCZ PHLDA1 RNF152 NUP62 STK17B PSMD14 NBN IL6R BUB1 HOXA5 TGFBR1 P2RX4 TRIB3 ATM LCN2 TNFRSF11B ID3 ADA TIMP1 EEF1E1 PPP2CB STAT1 CIDEB MNDA PLAUR FGFR3 APH1B CDIP1 GABARAP SERPINB9 DNAJB6 RILPL1 PAK2 PTEN AGT HIP1 HGF WFS1 SOX9 CKAP2 INHBA LPAR1 SAV1 FASTK NOD2 DDX47 AKTIP BIRC5 PPP1R13B RBM25 EVA1A WNT5A PSMB9 TNFRSF12A CDK1 PSMC6 TRAF1 RNF41 BCL2L12 STIL BCL2 SOD2 MTDH DDAH2 PPT1 NDUFS3 ECT2 STK26 MAGED1 TGFA OSM RASSF6 GAL PRKCD ACKR3 PSMB2 UACA PDCD6IP CTSL PTPRF PIM3 MSX1 ROBO1 BCL2L2 CITED1 CDH13 PPARGC1A KPNB1 ACVR1C ROBO2 RB1 STAT5A CXCR2 TMBIM6 BCL2A1 SFRP5 DAPK2 BCL6 TNFRSF10B PSMA5 PSMB3 PINK1 CEBPB DNAJC10 MAP3K20 PSMB4 HSP90B1 FZD5 PECR TOP1 AIFM3 SOS2 UNC5D TPX2 PTPRJ IKBIP SPHK2 EPHA2 GATA6 ZC3H12A CRADD F2R TNFRSF10C IL17A PSMA3 DNASE2 PSMA4 JADE1 HSPA5 EGR3 KRT18 HMOX1 ING4 IL1A DDIAS TGM2 MAX ARHGEF9 UTP11 IGFBP3 PEA15 GZMB FNDC1 CCNG1 RTN4 IL1B PPARG CBX4 BMI1 APIP CDK5 PF4 NPM1 TNFRSF1B SHH SLC5A11 HINT2 PHLPP1 CTLA4 LGALS1 ITGA6 EI24 AVEN VCP TRAF4 SCIN TJP1 ARHGEF3 OPA1 LMNB1 FASTKD1 SORT1 CITED2 CSE1L PSMB8 MSX2 PKM BMX LTK STK3 BMF C6 NMT1 ATG5 BDNF IL6 ALDH1A3 GAS1 TWIST1
Column: pone.0071989.s002.xls-Table_S1-Unnamed_14

Genes (251): MAP3K13 IREB2 GPX1 EIF5A2 FGFR3 ITGAV CCNQ CKS2 LYN PSMD14 AIDA RAPGEF4 TRAF4 DGKQ IRAK2 FNDC1 TRIB2 SMAD7 NHERF1 PSMB4 PSMB2 STK3 PSMD1 EIF2AK4 ADCY6 TNFSF15 USP14 BMI1 IL6R CCNG1 C5AR1 DUSP7 PSMB8 CNPPD1 DUSP10 RCHY1 TRIB1 RAB23 DUSP2 PLK1 AKTIP EREG ECT2 CDC25B ENPP1 TGFA MAPKAPK2 CHEK1 TRIB3 PROK2 LRRN3 ARRB1 PDGFRB IL11 GDF2 UBE2C TNFRSF10B RGS4 EIF4EBP2 IGF2BP3 PRKCZ DNAAF4 PAK2 ATG5 PSMA4 DKK1 ADCY9 AJUBA TGFBR1 IRAK1 RAD23B TIMP3 YBX2 PSMA1 SPAG9 TACO1 MAPK8IP2 FZD1 TLR4 IDE F2R LPAR1 CCND2 SHH TPX2 PSMB3 STRADB DNMT1 PLCE1 AGO2 CDC37 CDC6 GHR EGR1 MAD2L1 NOX4 UBE2N ZFP91 APC VCP CCND1 INSR IL1B MAPK3 PKIB PYM1 VEGFC APLP2 G6PD TNFSF11 RGCC PIAS3 PML CDC25A NBN PELI2 CDC23 EIF2S1 PSEN1 ADCY3 CDC27 LPIN1 PSMB9 PSME2 TNRC6B EIF2B3 SOCS3 TNIK CENPE BMPR1A BMP7 CD44 PDCD4 PTPRJ SH3D19 AGT BLM MAP3K2 GNAI2 PSME3 TTK MAP3K20 TGFB2 SOCS1 PSMD12 EIF3K CCNH SPHK1 BUB1B KRT7 TNFRSF10A NDUFS4 SPHK2 CAB39 NPTN NR1H3 CCNO FGR EDN3 DNAJC10 CDKN3 ALS2 UBQLN1 UHRF1 DUSP4 SPRED2 HSPA5 SKP1 SOX9 SERPINE2 TWIST1 RHBDF1 LIF WNT5A MAP2K2 CCNE2 KISS1R HEXIM1 SPRY1 ARRB2 CD80 EIF5B ITGA5 TPD52L1 HNF4A WFS1 PSME4 IGFBP5 CSNK1E RIPK2 CCNB1 NOD2 PRKACG CNKSR3 CDK5 TAB2 PSMB5 EIF4A3 GTPBP4 CDK2 PTEN CDKN2B RBPMS PSMA3 PSMA5 PRKCD CDK1 EDNRA EDN2 PCSK9 SEPSECS DGKA IGFBP3 MUC20 HGF CD36 CCNC PRKAG2 CD81 GSTP1 SMAD4 PSMC6 UCHL5 DIO2 DGKH TIMP1 NUP62 PLPP1 AGO1 THY1 ENG EIF4E3 OSM IL6 CERK MAD2L2 ACVR2A MKNK2 PDE5A APOA4 FPR1 PINK1 SLC27A1 NR1H2 RB1 PPARGC1A CCNA2 INPP5K RAP2A ZER1 DGKD
Column: pone.0071989.s002.xls-Table_S1-Unnamed_15

Genes (84): LDLR SND1 KDM4A BNIP3 LBP MAPK3 CRTC3 CENPA DLG1 IDE ABCE1 HAVCR1 CLEC5A PSMA3 PSMB5 SLC25A4 PSMB9 CD93 PSMB3 RAN SYNCRIP KRT18 RXRA DYNC1LI1 KRT7 SLC20A2 RELA CARM1 NOD2 STAT1 PSMB2 ISG15 TSPAN7 TARDBP CD1D CLDN1 HSBP1L1 PAK2 ZYX HYAL2 NEDD4L KPNA3 BUB1 HTATIP2 LMBRD1 ACKR3 MMP9 CD36 SUV39H1 BAD NUP98 LYN KAT5 NPM1 MMP1 KDR ICAM1 TAF5 PML CD80 RBX1 PSMA4 KPNB1 PDCD6IP TAP2 ITGAV SLC25A5 RB1 TAP1 ITGA2 PSMB8 INSR MAGI3 TOP1 SLC22A5 TLR4 MICB CD81 RNGTT GTF2E1 ANPEP PSMB4 ITGA5 DMBT1
Column: pone.0071989.s002.xls-Table_S1-Unnamed_16

Genes (323): MAGI3 PPP1R13L RELA WFS1 IP6K2 MNDA DRAM1 DAD1 F2R GZMB APH1B DFFA BCL2A1 TNFAIP1 RASGRF2 ROBO2 RNF41 ECT2 ACVR1 IL6 TIMP1 OSM KRT20 CD44 KPNB1 DNAJB6 SPHK2 CLEC5A TNFRSF10B NEUROD1 LPAR1 CDH13 PECR PSMA4 AARS1 RILPL1 CITED2 STK17B IL6R DDIAS STK26 BFAR TLR2 JADE1 CX3CL1 CRADD BNIP3 HNF1B TRAF1 UBQLN1 BIRC5 ANXA4 RIPK2 IL24 GATA6 PDE5A APIP ADAR NOD2 ITM2B PRKCZ CEBPB RB1 TGFBR1 BAD TLR4 DSG3 SPHK1 BMF DNAJC10 AVEN PAFAH2 AIFM3 PLAUR ARHGEF9 INHBA PSMC6 FNDC1 STAT1 SOCS2 PSMB2 HGF PMAIP1 GAS1 CDK5 TGFB2 LTK LCN2 CBX4 BMP7 LMNB1 CDK1 PTGS2 TNFRSF12A PSME4 TNFRSF10A ALDH1A3 PSMD14 ID3 ATG5 SEMA4D VDR MTDH RASSF6 VCP TPX2 MAP3K20 KRT18 GAL MSX1 BCL2L10 SOS2 TJP1 PSMA5 IRS2 GSTP1 DNASE2 NDUFS3 SENP1 SOCS3 UACA SOD2 PDCD4 PSMA3 ING4 TNFRSF10C STRADB IL1A TNFRSF1B PHLDA1 EEF1E1 PSME3 PHLDA2 TRPV1 FOSL1 PARK7 TP53BP2 GNRH1 TOP2A SULF1 ING3 DDX47 HSP90B1 BUB1 CIDEC UNC5B HELLS RBM25 EPHA2 CITED1 PSMB4 IL1B NCF2 PEA15 IRAK1 DUSP2 CDIP1 NUP62 ROBO1 PSMD12 STIL P2RX4 GABARAP PRKCD AKTIP ACVR1C INHBB DAPK2 BCL2L14 SEMA6A CKAP2 PSMB9 MMP9 DDAH2 FOXQ1 ACVR1B SORT1 MAX CSE1L EGR3 VAV3 HTATIP2 APC MAD2L1 HOXA5 SERPINE1 OPA1 TNFRSF11B PPARGC1A XAF1 BAG2 BCL2 PTEN PROK2 UTP11 RTN4 HIP1 PINK1 TMBIM6 FZD5 GZMA DCUN1D3 NMT1 PLEKHG2 MAGED1 GAPDH TNFSF10 ARHGEF3 TNFSF15 POLB IKBIP ITGB3BP CAT STK3 PSMB5 PSME2 SCIN HMOX1 SAV1 IL17A ACAA2 BUB1B IER3 AMIGO2 TRAF4 PML CCNG1 BMX PHLPP1 CTSL TWIST1 TUBB PPARG PSMB3 PTPRJ SLC5A11 SHH MOAP1 GULP1 TRIB3 PSEN1 C6 DELE1 GHITM LGALS1 DYRK2 NBN PTPRF PSMD1 HINT2 GREM1 CBL PSMA1 ATM TNFSF9 ITGAV ZC3H12A IGFBP3 TGFA CARD6 ADA NGEF TPD52L1 GPX1 NHERF1 RPS6KA1 TNFRSF9 PPP1R13B SERPINB9 CXCR2 PSMB8 BCL2L12 PIM3 EDNRA HSPA5 SEMA3A UNC5D AGT BID ACKR3 CD70 CHAC1 FGFR3 EI24 ACTN1 STAT5A BIK TGM2 ITGA6 WNT5A IHH PCSK9 BTG1 BDNF BCL2L2 PF4 ANXA5 ELMO2 EVA1A PPP2CB MSX2 NPM1 BCL6 CIDEB SHISA5 IFI6 AEN PAK2 GHR IL2RA PDCD6IP RNF152 FASTK BMI1 BECN1 FOXC1 FASTKD1 SFRP5 RXRA PPT1 SOX9 MELK CTLA4
Column: pone.0071989.s002.xls-Table_S1-Unnamed_17

Genes (49): SLC25A5 SPDL1 NEK2 SKA1 SPC25 CHMP1A NCAPD2 KIF18A PTTG1 CDC23 SGO2 BUB1 NAA60 MAD2L1 NDC80 ARL8A CDC6 KNL1 CCNB1 RRS1 RB1 DLGAP5 APC NTMT1 NCAPD3 ZWINT ZW10 SKA2 ERCC4 CENPE NCAPG RIOK3 NUSAP1 BRCA2 RACGAP1 NUP37 CDCA5 CIT HJURP ECT2 SKA3 BIRC5 PHF13 TOP2A CIAO2A SMC4 NCAPH NUF2 KIF2C
Column: pone.0071989.s002.xls-Table_S1-Unnamed_18

Genes (222): BCR SOCS2 CDC23 PLK1 CIT ESPN CD47 NOD2 SEMA4D MTM1 SEMA3A CAPG EXOSC9 RTN4 DCUN1D3 CDC6 BMF IGFBP7 ICAM1 PALM FOXA2 NAPA TMSB10 ENPP1 CDK5 PTK7 STON2 BUB1B CHAD PTEN FOXM1 LPIN1 ALDOA IL1B RAPGEF4 SPHK1 PDXP EREG CGRRF1 SPP1 LIMA1 DBN1 NDUFS3 KDR CYP27B1 MID1IP1 SCIN THY1 ACD EIF5A2 TTL ARRB1 SYNDIG1 AVIL HIP1 SKA3 PINK1 HNF4A BICD1 NR1H3 ROBO1 CCN4 ESM1 ITGA7 CCL24 LIF CCNF NR1H2 IGFBP5 IGFBP3 CBL CST3 SGIP1 ITGAV TTK MPP7 MAPRE1 KISS1R CEP76 AGT DLGAP5 NEDD4L MAD2L2 COL1A1 DYNC1LI1 VILL LYN ATM SRF PTPRF BUB1 BMP7 GREM1 RAP2A ECT2 BCL6 PTK6 TRPV4 LGALS1 BLTP1 LTK ACVR1B BIK FGR RHOU PDPN BNIP3 CDH13 SMAD7 ARPC5L CHEK1 LCN2 PML DKK1 VCP SMAD4 PSEN1 KAZALD1 PLCE1 STXBP1 DPP4 PDGFRB CDCA5 ROBO2 NEBL RHOQ APC TNIK CNN2 WNT5A MSX1 CD36 TGFBR1 TP53TG5 PPARG HTRA1 TNFRSF12A NGEF IL6 PCSK9 RB1 NUSAP1 PRSS2 EI24 CRBN SYNPO CDHR2 SKA2 TGFB2 AURKA SHANK3 OSGIN1 EDN3 ARPC1B PRKCZ TPX2 JADE1 UBE2C PPM1A CHPT1 NPTN SACS GRHL3 PODXL GDF2 XYLT1 NRCAM CHN1 S100A9 SKA1 BTG1 THBS2 SERPINE1 TGFA COL5A1 EPHA2 CDC42EP2 FN1 BID INSR CCNB1 SELE LPAR1 PPARGC1A BCL2 CDC27 CXCL16 UBE2N PPT1 HNF1B HJURP MYH10 TWIST1 AJUBA ERCC4 FAP PIEZO1 EPHB1 CAMK2D CD320 POT1 PAFAH1B1 RACGAP1 ENO1 RTN4R SORBS3 IL1A MAPK3 PTPRJ SORBS1 MYCBP2 NPM1 NEK2 STMN3 IP6K2 INHBA KIF20B CTH DNMT1 MAD2L1 PLK4 PMAIP1
Column: pone.0071989.s002.xls-Table_S1-Unnamed_19

Genes (191): ATP5PB POLA2 F2R NUP98 PCSK9 NPM1 TRAK2 KLC2 PRKAG2 SRP19 SLC25A1 RAMP3 HOOK1 ATP5F1B PKDCC EXPH5 TRAM1 BAD PMAIP1 SPAG9 ATP5PF TRIP6 CRY2 TUBA1B OPTN NFKBIE MPPE1 TUBA1A SHH BNIP3 CPT2 PAFAH1B1 BMP7 SNX13 NUP155 CDK5 KPNA3 VTI1B PREB MLX HOOK3 VCP BCL2 NAPA SORT1 CPT1A SYTL2 AGT MXI1 CD36 KIFAP3 NXT1 IPO4 STX7 SNX2 FZD1 SEC61B SCARB2 HTATIP2 ARFGAP1 RER1 TGFBR1 ARL4C SIL1 STX3 PPP1CC TAP1 HNF4A KPNB1 SEC61G KPNA6 NAGPA XPOT SPHK1 ACACB RAB8A SSR3 KIF4A SAR1B BET1 DNAJC6 LTBP2 PSEN1 ACD CDK1 MTM1 BICD2 SPIRE1 PML CREB3L2 SEC24B SDCBP2 PEX19 TLR4 CPSF2 FHIP1B OPA1 BET1L ARRB1 IL6 SLC25A20 CPSF3 EHD3 SRP72 VPS26C SSR2 TAP2 VTA1 SRPRA SNAP23 BICD1 TACC3 SNX1 RERE NPC1 GREM1 CHMP2A CSE1L RAN TLR2 STX2 BLOC1S6 MFN2 WFS1 AP3D1 TGFB2 ZW10 SEC22C STRADB SRSF4 CCS CITED1 COG5 SEC13 KRT18 SEC23IP PEX26 AP1S3 CTSA BCL6 SMAD4 ATP5F1C FTH1 AP3S2 STON2 SNX15 UACA GABARAP BID CHMP3 PALM CAMK2D DDX19B ECT2 CHMP5 CDC37 TRAPPC8 YKT6 SEC23A STAM CNST IL1B ATP2C1 IPO11 SYNDIG1 VAMP8 FGF9 SLC25A32 SNX4 ATP5F1D GABARAPL2 SH3D19 AKTIP BMPR1A AP5M1 TIMM10 USO1 TUBB RAB31 SAR1A KIF16B KIF3A SSR4 RBPMS GCC2 PRKAB2 RILP VPS4A BLOC1S1 SFRP5 NUP62
Column: pone.0071989.s002.xls-Table_S1-Unnamed_20

Genes (30): PSMA4 PSMD12 PSMD14 UBE2C MID1IP1 PSMB3 PTEN PSMB4 PSMC6 NHEJ1 BMI1 PSME2 PSMD1 PSMB9 CDC27 CDK1 PSMA5 PSMB8 SKP1 PSME4 CDC23 UBE2N PLK1 PSMA3 TRIB3 PSMA1 CCNB1 PSME3 PSMB2 PSMB5
Column: pone.0071989.s002.xls-Table_S1-Unnamed_21

Genes (31): PSME4 PSMC6 CDC27 PSMB4 PSME3 PSMA3 PSMD12 CDK2 PSMA1 BUB1B PSMA4 PLK1 MAD2L1 CDK1 PSMB8 PSMB9 AURKA CDC23 PTEN PSMA5 PSMD14 PSMD1 PTTG1 PSMB5 UBE2C PSMB2 PSME2 PSMB3 MAD2L2 CCNB1 SKP1
Column: pone.0071989.s002.xls-Table_S1-Unnamed_22

Genes (17): TRDMT1 WDR4 TYW3 METTL1 EPRS1 PUS3 RPP40 DARS1 TSEN15 ELAC1 EEF1E1 WARS1 AARS1 LARS2 IARS1 PUS7L PPA1
Column: pone.0071989.s002.xls-Table_S1-Unnamed_23

Genes (17): NEK2 CKAP5 PLK4 HAUS1 CHEK1 KIF11 CEP76 BRCA2 CETN2 CDK2 CDK1 NDE1 DYNC1LI1 AURKA NPM1 BRSK1 CCNF
Column: pone.0071989.s002.xls-Table_S1-Unnamed_24

Genes (121): TPD52L1 ARHGEF9 ITGA6 VDR ING4 TAP1 TUBB IP6K2 CIDEB MELK HOXA5 CIDEC TGFBR1 GZMB VAV3 CEBPB DCUN1D3 PPARG NGEF RNF41 PCSK9 IGFBP3 ITM2B MMP9 PLEKHG2 MSX2 FNDC1 MSX1 SORT1 PTGS2 ARHGEF3 BNIP3 BCL6 IL2RA DFFA IKBIP TNFSF10 TLR4 SHISA5 GATA6 BIK C6 DAPK2 STAT5A GZMA APC EI24 ACVR1B BMF BAD HTATIP2 TNFRSF10B SENP1 ALDH1A3 WNT5A CRADD PDE5A AIFM3 ATM ID3 CD70 TNFRSF9 FASTK RXRA TGM2 NMT1 TNFRSF12A TGFB2 FOSL1 BMP7 CDIP1 CTLA4 UTP11 MAGED1 EEF1E1 NEUROD1 AEN DYRK2 APH1B TP53BP2 TAP2 MNDA IL1B STK3 NDUFS3 NCF2 ANXA5 GPX1 BCL2 LPAR1 ING3 GAL HMOX1 SAV1 MAP3K20 PTPRF PML SCIN PTEN RASGRF2 ITGB3BP PMAIP1 ECT2 AGT MARK4 PHLDA1 TLR2 ARRB2 UACA RIPK2 TNFRSF10A PPP1R13B STK17B TOP2A SOS2 CDK5 TRPV1 PSEN1 BID HIP1 INHBA
Column: pone.0071989.s002.xls-Table_S1-Unnamed_25

Genes (245): HPGD ALDH9A1 SCAP MGST3 ETFDH HADH PPCS NPC1 ALDH18A1 PSMA3 OGDH MAT2B ACADM PCK2 ACSL5 DIO2 CAB39 ALDH1A3 ACLY SCP2 WARS1 PYCR3 ABCC1 GSTA1 SLC7A8 DDAH2 MSRA ACAT1 ECH1 ACSL1 ACAA1 CYP2C9 BCAT2 ACO2 SDSL HMGCS2 DECR1 GCAT NANP IRS2 PTGES NR1H2 ABHD5 APIP PTGR2 PPARA DTD1 GLUD1 GMPS SOD2 PSMB8 EPRS1 CYP4V2 PSMB9 EEF1E1 ME2 ADIPOR2 PDPN ACOT11 PFAS PLP1 SDHB ECI1 IDO1 TRIB3 SLC7A5 SLC25A20 PSMB3 PSMD14 ECHS1 HNF4A CS SLC16A1 PNPLA8 ECHDC2 MID1IP1 TWIST1 MTHFD1L AOPEP GATM PRKAB2 GSTP1 SLC6A14 HSD17B8 FABP1 DLD GSTA3 G6PD DARS1 FADS1 CYP27A1 LDHA OTC PSME4 PPARG IDH3A SLC22A4 PADI2 FAAH ACSL4 PSMA5 AGT GGH PPAT SCD SLC10A2 DDC RNPEP LDHB LIPC HADHA PSMC6 PTGS2 CSGALNACT1 PSMD1 PRKAG2 SLC25A32 CPT2 ACADVL NR1H3 SCLY AKR1C3 PLOD1 CTH IARS1 STAT5A PPA1 BSG PDP1 ACOX1 GHR ABCC3 LIAS IRS1 NR1H4 SLCO4A1 HTATIP2 GPT2 UGDH SLC3A1 IDH1 PDK4 ODC1 PSMB4 HPGDS CYP39A1 SLC25A16 CRYL1 PFKFB2 PSAT1 LARS2 PCK1 GFPT2 GLUD2 ME1 DUOX2 APOA4 PYCR1 MAPKAPK2 CRAT UGT2A3 MDH1 BCAT1 PSMB2 FABP2 STRADB PSMA4 CPT1A PTGR1 GPX1 ACSF2 PSMA1 ACAA2 CROT HADHB LPIN1 LPL GSTM2 ACACB MSMO1 ELOVL5 SUCLG1 SEPHS2 PLD1 AARS1 EDN2 ACADSB PHYH SLC27A1 TDO2 FH MCFD2 ECI2 OTUB2 PTS PDK2 PSMD12 AMT PECR PPARGC1A PANK1 SHMT2 SLC27A2 CKB GSTM3 PSME2 ADHFE1 SLC46A1 DEGS1 LPIN2 MMUT GBA2 INSIG1 PHGDH EIF5A2 GSR AUH EHHADH BDH2 ACADS GOT1 ACAD8 SLC6A6 CYP2J2 MGLL AGPAT2 NR5A2 MLYCD KYNU CTPS1 PSMB5 ALDH6A1 OAT UGT2B15 P4HA1 ACOT4 PSME3 MTHFD1 GSTO1 TBXAS1 HMGCL UGP2 NAGS SLC27A4 ASPA
Column: pone.0071989.s002.xls-Table_S1-Unnamed_26

Genes (31): BID LETM1 OPA1 MFN2 PINK1 MSTO1 MPV17 SLC25A4 PARK7 PPARGC1A HMGCL BAD GPX1 BNIP3 FANCG MTM1 IFI6 TIMM10 NDUFS4 BIK OXA1L BCL2 PMAIP1 BMF TTC19 LPIN1 SYNJ2BP COX10 TYMP NDUFS7 SOD2
Column: pone.0071989.s002.xls-Table_S1-Unnamed_27

Genes (35): TRIP13 ZSWIM7 NBN RHNO1 POLD4 ATM LIG3 MDC1 BRCA2 BLM RTEL1 SFR1 UCHL5 RFC4 POLE2 VRTN UBE2N FEN1 POLA2 BCL6 POLD2 CHEK1 ERCC4 MND1 RUVBL1 EXO1 RFC3 RFC2 TOP2A NHEJ1 INO80C YY1 RAD54L RECQL RAD51AP1
Column: pone.0071989.s002.xls-Table_S1-Unnamed_28

Genes (146): GALM PTEN CSGALNACT2 TKT TREH TRAK2 GOT1 GAPDH UGP2 GYG1 B3GNT8 DOLK GNPNAT1 GPD1L PCK2 B3GALT6 MGAT4A LARGE1 SRD5A3 GDE1 PGM2L1 INSR PTPMT1 ENO2 HNF4A PMM1 B4GALT4 SLC25A1 GFUS GPCPD1 PPP1CC OGDH UGDH GBA2 ALG9 B3GALNT1 ENPP1 IL17A CPT1A DGAT2 PFKL MAT2B DPM2 PRKAG2 CSGALNACT1 MCFD2 SEC23A PPARGC1A IRS2 FUCA1 CS PFKFB3 B3GALT2 PDK4 GDPD2 POMT1 MDH1 SORD DAD1 RPN1 MAN1A1 GAL3ST1 ACLY GFPT2 FUT4 ITPKA ALDOA PPIP5K1 GANAB GK MANEA PHKB DOLPP1 IRS1 MAN2C1 ENTPD5 PHKA1 PSEN1 PGK1 PRPS1 PRKACG ALG5 LDHA PGD FOXA2 SLC37A4 PCK1 MOGAT3 GALNT2 PGM5 NPY1R GBA3 EXT2 PMAIP1 IL6 NAGA SEC13 SLC35A2 PGM3 NUDT5 SEC24B EXT1 SLC5A3 LDHB ENO1 PDK2 PPARA UGT2B15 IGFBP5 ALG1 SLC25A11 STT3A B4GALNT2 PFKFB2 BAD RBKS MGAT3 DYRK2 PGM1 PPP1R1A RBP4 NANP PKM ARPP19 ALDOB SAR1B ST6GALNAC5 MOGAT2 PREB CHST4 FUT8 GALNT6 G6PD RFT1 OSTC P2RY1 SORBS1 MGAT4B UGGT1 GYG2 HK3 IPMK IDH1 CANX UGT2A3 RPN2
Column: pone.0071989.s002.xls-Table_S1-Unnamed_29

Genes (30): INSR CHEK1 UBE2C KIF20B IL1B NEK2 MAD2L2 DLGAP5 BUB1B IL1A ATM DYNC1LI1 CDC23 TTK AURKA PTEN CDC6 PDXP BUB1 CDC27 MAD2L1 TGFA EDN3 PDGFRB APC NUSAP1 BMP7 PLK1 EREG RB1
Column: pone.0071989.s002.xls-Table_S1-Unnamed_30

Genes (13): HNF4G SOX9 NEUROD1 RPL27A RPL26L1 FOXA2 GATA6 IL6R HNF1B HNF4A WNT5A IL6 BAD
Column: pone.0071989.s002.xls-Table_S1-Unnamed_31

Genes (17): NDC1 EIF4A3 DDX19A NUP37 SRSF4 NUP93 MAGOHB HNRNPA1L2 SEC13 EIF5A2 NUP58 NUP98 CPSF3 CPSF2 NUP155 DDX19B NUP62
Column: pone.0071989.s002.xls-Table_S1-Unnamed_32

Genes (202): S100A11 BMP7 PSMD12 CBX4 GZF1 ACADVL GLIS2 LPIN1 PSMB9 TRIB3 SATB2 BHLHE40 IL6 TFAP2C HEXIM1 PSME3 THRB ENO1 EREG GATA6 BARX2 INSR SBNO2 DNMT1 BAHD1 ZNF350 KDM4A BHLHE22 ELK3 EZH2 PPARG PLCB1 SOCS1 MTDH ZNF219 CDK5 G6PD ARRB2 PRKCD FZD1 RLIM BLM EIF2AK4 ATP5IF1 PSMC6 PPARA IRAK1 ZNF593 IGFBP3 PRKCZ PSMB3 ENPP1 YY1 ACD PSMA3 EDNRA SMAD7 PSMD1 HDAC8 FOXA2 NR1H2 TWIST1 CDC27 RFX5 CD36 SIRT7 TIMP1 SRSF4 OVOL2 DKK3 LMCD1 GREM1 PCSK9 PER3 RXRA PSMD14 PSMB2 TRIB2 NHERF4 EIF4A3 EIF2B3 RCOR2 DNAJC10 NR1H3 ZNF256 LIMS1 CCNB1 HDAC5 FOXN3 MSX2 EIF4EBP2 PSMA4 ID2 NR2F6 GTPBP4 SUV39H1 UBE2C ID3 PSEN1 FGFR2 PURA DMAP1 ING4 INSIG1 RB1 PSMB5 MSX1 AGO1 EGR1 WNT5A RAB23 CDC6 IDE NR2F1 ZHX1 BCL6 SMAD4 ZNF189 HNF1B TIMP3 YAF2 ARHGAP35 TARDBP IGF2BP3 DKK1 ARRB1 PHF21A PTEN HELLS CITED2 PPP1R13L HEYL EAPP AJUBA HOXA2 CDC23 DEPDC1 TRIM27 ZNF281 SHH PSMA5 EPC1 IGFBP5 ITGAV E2F6 MTERF3 SORBS3 BTN2A2 BMI1 HNF4A POT1 CITED1 RIOX1 PDCD4 AKIRIN2 SAP30 SOX9 KAT5 CDKN2B ZBTB18 PSME2 ATP1A1 PML ERCC4 MLX PSMB8 ENG YBX2 SERPINE2 MAD2L1 ARID4A TIPIN PBXIP1 BACE2 VDR APOA4 CHMP1A SLC27A1 USP2 CST3 CNKSR3 PSMB4 ATG5 RELA TGIF1 INPP5K PALM GABPA BUB1B FOXP2 ZHX2 INHBB NAB1 GDF2 DNAJB6 PSMA1 HR INHBA NRIP1 FOXM1 MAD2L2 AGO2
Column: pone.0071989.s002.xls-Table_S1-Unnamed_33

Genes (25): SUN2 RACGAP1 PRC1 KIF11 RAN UBE2C BUB1B CKS2 CEP72 NTMT1 TPX2 TUBG1 TACC3 NDC80 AURKA TUBB TTK CCNB1 SPC25 NEK2 HAUS1 NEK7 KIF23 CKAP5 ZWINT
Column: pone.0071989.s002.xls-Table_S1-Unnamed_34

Genes (37): SIL1 DNAJC4 PPIB CCT7 FKBP7 PDIA5 SPHK1 DNAJB6 FKBP11 DNAJC25 FKBP14 AARS1 TUBA1B HSPA4L SACS HSPH1 GANAB WFS1 PDIA6 ERO1A UGGT1 DNAJC22 PPID NFYC ENTPD5 DNAJC14 DNAJB11 DNAJC10 BAG2 TUBA1A TUBA4A HSP90B1 PPIL1 CANX DNAJC3 HSPA5 DNAJC17
Column: pone.0071989.s002.xls-Table_S1-Unnamed_35

Genes (11): P2RY1 INHBA NR5A2 PLCB1 CCNH SHH TOP2A SOX9 PDE5A INHBB CITED2
Column: pone.0071989.s002.xls-Table_S1-Unnamed_36

Genes (319): VIPR1 CITED2 CDK2 SPRY1 S100A6 SP6 CDC14A HLCS GTPBP4 STK3 CDC25B TGFBR1 TESC CD80 TFAP2C UHRF1 GATA6 SOD2 CDC7 FABP1 ODC1 CITED1 IL6 PRKCD BAD ELF4 NPM1 FERMT1 GINS1 E2F3 REG1A NOD2 PLPP1 AZGP1 CDC123 CEBPB BTG1 MXI1 CRIP1 ATP5IF1 GNAI2 RXRA TNC EGR3 CXCR2 BRCA2 NOX4 CDH13 MFN2 TIMP1 PSEN1 NPY APPL2 CDK3 BDNF TRIM27 DMBT1 FGF9 ZMIZ1 FGFR2 NUP62 SRF NHERF1 GSTP1 TRIB1 EAPP HNF1B RACGAP1 ITGAV EEF1E1 PLAU TNFSF9 GAS1 TAX1BP3 CDC27 HGF IRS2 BST2 CXCL1 SAV1 GDF2 CXCL8 FTO E2F7 LIF GPC4 AKIRIN2 SPARC SSTR1 FOXO4 KLF5 FOXC1 HOOK3 NBN TAF6 REG3A PDE5A RBP4 CD164 SHMT2 COL18A1 S100A11 MNDA GDF11 CDKN3 HILPDA CSE1L FTH1 DBP GUCY2C MYH10 PPARG CKLF CDKN2B NR5A2 WARS1 PGF SHH RELA MAP3K20 ZPR1 IFNAR2 GAB2 KRT6A MARK4 IFITM1 ENTPD5 EDN2 LAMP3 RIPK2 CDC25A GPX1 TNFRSF9 BTN2A2 AGT PLK1 GNRH1 IGFBP3 SPOCK1 DHCR7 MMP12 IL6R FOXM1 PTPRJ MARCKSL1 LIPG FRAT2 NCAPG2 OSM PLCE1 BCL6 MKI67 TMEM127 FOSL1 RB1 SPHK1 TSPAN31 KISS1R FGFR3 CTH USP8 CDK1 EGR1 CD160 PTHLH CX3CL1 IL1A CKS2 TGFA MAPRE1 PTPRF PDGFRB PURA BCL2 BID CD70 ASPM CSF3 STAT5A IL2RA PNP CDC6 PAFAH1B1 PTGES PTEN TTK TPX2 TRPM4 MT3 DLG1 TNFSF11 PYY APC BMI1 PMAIP1 CD81 TGFBI TGM2 CXCL5 HMOX1 IGFBP7 BMPR1A NDP CCNB1 INSR TGFB2 PROK2 S1PR3 CRIP2 FSCN1 CYP27B1 POLD4 EREG MSX2 ACVR2A HELLS CSGALNACT1 WNT2 BECN1 TGIF1 STIL TACSTD2 EPHB1 GFER EPHA2 CNOT8 BCAT1 NDUFS4 MATK CD47 MMP7 HNF4A SPHK2 CTLA4 VTI1B VAV3 EDNRA ABCB1 YAP1 IL15RA AREG ASPH BUB1 SOX9 NAMPT PML VEGFC ROGDI SMAD4 IMPDH1 ENG CXCL10 FBXW4 CDH5 RHBDF1 CDK5 EIF5A2 TLR4 IFNLR1 INHBA WNT5A EDN3 MAGED1 SFRP5 PTGS2 IRS1 CARM1 GAL IGFBP5 FOXP2 SERPINB5 SCIN ATM TACC3 CHEK1 TCF19 CGRRF1 DLGAP5 IL11 OVOL2 IHH BMP7 HOXA5 TFDP1 LTK F2R KIF15 KDR KIF2C ING4 BUB1B P3H1 PDZK1 CCND2 CHRM3 CNN2 CALCRL IL1B PDPN DPP4 PBX1 KIFAP3 JUNB LAMC1 TIPIN ADA ID2 MET CCND1 MELK FZD3 BLM INSIG1 CCL24 LYN ROBO1 TMEM115 VDR ECM1
Column: pone.0071989.s002.xls-Table_S1-Unnamed_37

Genes (36): AZGP1 FCGRT CD1D PSMA1 PSME4 PSMD1 PSMB3 PSMB8 SAR1B TAP1 PSMA5 PSMA4 AP3D1 MICB TAP2 ICAM1 CANX CD1B PSME3 PSMB2 PSME2 PSMD12 NOD2 PROCR PSMB9 PSMB4 PSMC6 SEC13 PSMD14 SEC23A CD1A SEC24B RELB PSMB5 PSMA3 MR1
Column: pone.0071989.s002.xls-Table_S1-Unnamed_38

Genes (97): WNT5A PIK3R3 DUSP4 KCNN4 RIPK2 TAP2 TNFSF11 SHH LBP BCL2 VEGFC BCL6 HSPH1 DPP4 POLR3D PANX1 FCN3 IHH MICB UBE2N CD55 FGR C1R LYN BLM EDN3 AP3D1 PELI2 CD47 MAP2K2 DMBT1 IL33 RELA CXCL8 HPS1 PNP BAD CD36 TAB2 STAT5A MNDA EREG IRAK2 BLOC1S6 PSEN1 CD80 THY1 SELE C4BPA C6 IL2RA BMI1 IRAK1 IL6 CFB RPS6KA1 TLR4 SERPINE1 ADA C2 CD83 EDNRA IRS2 CXCL10 DUSP7 C8G VAV3 MAPK3 PAK2 HMOX1 POLR3G MAP3K8 CD1D IL6R ICOS EDN2 PTPN11 NR1H3 MAPKAPK2 ICAM1 GAB2 ARRB2 CDK1 TLR2 C4BPB CX3CL1 IL1B NOD2 PTEN TAP1 CTLA4 IL15RA PTPRJ CLEC7A CFI TGFB2 PAG1
Column: pone.0071989.s002.xls-Table_S1-Unnamed_39

Genes (308): PPM1A WFS1 KLB CCS BPNT1 PDGFRB MAT2B RHOQ STRADB FMO3 TRIB3 XAF1 ACSS2 PGF KDR CXCR1 FGFR3 CEBPB PTEN BMP7 STAT1 NUP62 VRK2 EIF4EBP2 SULT1A1 IFITM3 MPV17 IRAK1 CHEK1 PPARA PTK7 SOCS3 ISG15 BNIP3 SPRY1 CAMK2D PDXP PRKCZ CRYZ FOXA2 CCND1 IL1A CYP27B1 STC1 LGALS1 STX3 CDK1 MMP2 CAT TGIF1 PXDN AARS1 PTPN11 SOCS1 SPHK1 ZNF35 MAPK3 ACVR1 APOA4 GSTO1 IL6R PML EIF2AK4 IL1B TGFB2 CHMP1A ITGA5 ADH6 CYP4F12 SULT1A2 IFNAR2 HNF4A IFNAR1 JUNB IP6K2 SLC27A1 PAPSS1 SOD2 MAX IFNLR1 CHI3L1 GBP1 NNMT CYP2C18 LPAR1 IL15RA JUND ATP6V1F CD36 PIK3R3 PRKAB2 PRKACG ROBO2 LBP ERO1A FOXC1 MT2A LIMS1 CDKN2B LYN PRKCD HMGCS2 SORBS1 CYP27A1 CYP3A7 VLDLR EPHX2 CYP11B2 BAD LRP8 VDR MMP9 EDN2 ADH1C NOD2 PLCB1 CAB39 NDRG1 COL4A1 EDN3 ATP6V1E2 AGO2 HDAC5 PARP1 ADH1A IRS1 CAMK2G MSX2 TRPM4 HMGN3 OAS2 SERPINB9 AGPAT2 STAT5A RELA MMP3 GATA6 WNT5A NCF2 TWIST1 NR1H2 ROBO1 FDX1 ADCY9 ID2 PAPSS2 PRKAG2 C5AR1 GNG10 CYP3A5 IL17A ATP6V1G1 GSTP1 IFIT3 FGF9 GSTM2 EREG SOX9 CDH13 MGST3 TBXAS1 FGFR2 VCP EGR3 INHBB GSTM1 CXCL10 FOXO4 LPIN1 MAPKAPK2 HSPA5 TNFRSF1B CXCL8 EGR1 GSTA1 COL3A1 UGT2B15 PTK6 HSD17B2 IGFBP5 TRPV1 CLEC7A SLC29A1 IFITM1 NAMPT ELMO2 EDNRA HGF STC2 CNOT9 CCNB1 CSF3 NAT2 GHR ALDH1A1 CYP3A43 ICAM1 KL SOCS2 FZD1 ADAR NPTN GREM1 PPAT GSTM4 PTPRF FZD2 EEF2K RXRA NOX4 MT3 DUOX2 DDC MAOA DNMT1 PTGS2 CX3CL1 S100A12 MAP2K2 CYP2C9 SHH EPHB1 CKLF VEGFC FMO4 ADIPOR2 MAOB WNT2 CYP2J2 AQP8 CDIP1 PF4 HSP90B1 FNDC1 CCND2 PYCR1 GOT1 CXCR2 INSR SPARC ALDOB PIM3 G6PD IRAK2 GSTA3 IRS2 ACKR3 UGDH PHLPP1 CYP39A1 SH2B2 IFITM2 PARK7 SERPINE1 ENPP1 HMOX1 PSMB8 COL1A2 ACSL5 CLCA1 IFNGR2 INHBA IL1RN CD44 GPX1 ENG PGRMC2 AQP9 GBP5 TNFSF11 NR3C2 IFI6 IL6 ARRB2 CDC37 PLP2 ADCY3 NR1H3 PPARG KIF16B UGP2 NR2F6 USP18 CDK2 IL13RA2 EPHA2 PPARGC1A PMAIP1 CCR1 ATP6V1C1 RIPK2 COL1A1 CYP3A4 PCSK9 ECT2 LTK CXCL16 KRT18 RNF5 ADCY6 OAS3 LCN2 SULF1 GNG12 COL5A2 UGT2B28 CXCL3 S100A9
Column: pone.0071989.s002.xls-Table_S1-Unnamed_40

Genes (17): GSPT2 AUH DCPS AGO1 RNASEH2A PARN RNASEH1 PYM1 ABCE1 FEN1 CNOT8 ATM CNOT9 ZHX2 EIF4A3 EXOSC9 EIF4A1
Column: pone.0071989.s002.xls-Table_S1-Unnamed_41

Genes (201): THRB ZBTB18 USP2 DNAJC10 MTDH RIOX1 TIMP1 LPIN1 DKK3 ACD HEYL ZNF281 IGF2BP3 SAP30 TARDBP UBE2C HEXIM1 VDR PER3 IL6R ING4 E2F6 PSMA1 PSMB4 SMAD4 MAD2L2 YBX2 BHLHE22 PSMB5 CST3 FZD1 PSME2 PDCD4 EAPP DNMT1 PSMD12 PLAUR EIF4EBP2 NR2F1 TNRC6B PHF21A FOXM1 DMAP1 MAX BUB1B YAF2 IGFBP3 G6PD ITGAV BACE2 EIF4A3 IL6 BARX2 ARHGAP35 GZF1 AKIRIN2 PSMB8 OVOL2 BLM BCL6 MSX2 EPC1 PRKCZ CHMP1A MTERF3 INHBA IGFBP5 S100A11 ENO1 PRKCD ATG5 ENPP1 PTEN GTPBP4 EZH2 BMP7 PSMC6 PML ID2 NRIP1 TIMP3 CITED1 YY1 PLCB1 ID3 AGO1 PPARG GABPA GREM1 ERCC4 POT1 PF4 SORBS3 NR2F6 SERPINE2 SMAD7 GSTP1 ZHX2 ELK3 SBNO2 IRAK1 EGR1 PPARA TFAP2C CDC23 INHBB IDE GATA6 RFX5 ZNF350 FOXA2 KAT5 BAHD1 MSX1 TIPIN NR1H2 PSEN1 ZNF593 APOA4 RB1 CDK2 EIF2B3 WNT5A FGFR2 TRIM27 SND1 DEPDC1 MAD2L1 PSME3 RELA LIMS1 PURA RLIM BMI1 FOXP2 GLIS2 DNAJB6 SHH SRSF4 PSMD1 PSMB3 ENG INSR SOX9 SIRT7 AGO2 HOXA2 ADAR RXRA PSMD14 TRIB2 CD36 PSMA3 CNKSR3 CDC27 CDK5 NR1H3 GDF2 HNF4A PPP1R13L ARRB1 ZNF256 TGIF1 TWIST1 NAB1 PSMB2 CCNB1 ARID4A KDM4A HDAC8 SUV39H1 CITED2 CBX4 EIF2AK4 PCSK9 HNF1B PBXIP1 DKK1 RAB23 BHLHE40 PSMA4 LMCD1 EREG HDAC5 ZHX1 ZNF189 SATB2 CDC6 SOCS1 MLX INPP5K PSMB9 ARRB2 BNIP3 FOXN3 PSMA5 RCOR2 HELLS HR ZNF219 AJUBA
Column: pone.0071989.s002.xls-Table_S1-Unnamed_42

Genes (15): MAD2L2 PLK1 MAD2L1 APC ATM UBE2C CDC23 DLGAP5 TTK BUB1B CIT CDC27 PTEN RB1 BUB1
Column: pone.0071989.s002.xls-Table_S1-Unnamed_43

Paper: PMC3750042 (part 2 of 2)
